Source: Rummagene, which extracts columns of genes from supplementary tables. Genes are given as human symbols even where the study used another organism, and not in the table's order.

Genes (10): ARRDC1, ARRDC3, RPS27A, SMAD6, SMAD7, TXNIP, UBC, UBE2L3, WBP2, WWP1
Column: MOL2-19-133-s001.docx-0-node1; MOL2-19-133-s001.docx-0-node2

Paper: PMC11705725
